Paper: PMC11930871
Source: Rummagene, which extracts columns of genes from supplementary tables. Genes are given as human symbols even where the study used another organism, and not in the table's order.

Column: 10549_2024_7585_MOESM1_ESM.docx-0-Gene
Genes (8): TP53 BRCA1 CHEK2 RAD51C PALB2 ATM RAD51D BRCA2
